Paper: PMC6208182
Source: Rummagene, which extracts columns of genes from supplementary tables. Genes are given as human symbols even where the study used another organism, and not in the table's order.

Column: 12881_2018_705_MOESM1_ESM.docx-2-Genes_in_the_duplicated_region
Caption: age. Otherwise, development was nearly normal. The patient walked unsupported at the age of **1**  Table S1. Results showing the Swanson Nolan and Pelham, Version IV (SNAP-IV), Autism Diagnostic Observation Schedule (ADOS) M3, Autism Diagnostic Interview-Revised (ADI-R), and Wechsler Intelligence Scale for Children (WISC) scores for the NSDHL-containing patient. Table S2. The DNA and cDNA primers used to analyse the NSDHL variant in the study. Table S3–1. The tissue expression of genes in the duplicated region of the patent in this study. Table S3–2. Brain expression from Allen Brian and known related diseases in the OMIM of genes in the duplicated region of the patient in this study. (DOCX 24 kb)
Genes (8): CETN2 CSAG1 CSAG2 CSAG3 MAGEA2 MAGEA3 MAGEA6 NSDHL
